Paper: PMC7131892 (part 116 of 222)
Gene lists read by software from the paper's tables and supplementary files (Rummagene). Names were converted to human gene symbols, whatever the organism studied; row order is not kept.

Column: NIHMS1554664-supplement-Sup_DataSet_4.xlsx-GO_MDD_FB-Unnamed_64
Genes (97): ABCC3, ACLY, ALPK3, ANAPC13, ANK3, AOAH, AP3M1, ARL8B, ATP1B1, ATP6V0A2, AURKB, BSN, CAMTA1, CDC25B, CEP63, CFAP54, CHMP3, CHRNE, CHUK, CLSTN3, CLVS2, CORO1A, CRY2, CUL9, CYP2B6, DAB2IP, DAP, DAPK3, DCC, DDHD2, DUSP15, ESYT2, FAM120B, FAP, FBXO32, FKBP1A, FLT3, FXR1, GHSR, GNAO1, GRIK3, H2AZ1, HAUS6, HCN1, HOMER2, HPS6, ICOS, IL6, IPO4, KCNAB1, KIF23, KLC2, KLF7, KLHDC3, KLHL7, LELP1, MAPK7, MAPRE1, MCM8, MESP1, NPHP1, NR0B2, NRBP1, PARK7, PAWR, PHB2, PI4K2A, PIF1, PIK3C2G, PTK2B, RAB6B, RACK1, RANGAP1, RAP2A, RFFL, RPGRIP1L, SELENON, SLC12A5, SLC25A11, SLC6A3, SMC4, SOX4, SRSF7, SSRP1, STRN3, STX12, TAL1, TBX5, TCAF1, TERF2, THRA, THUMPD2, TOMM22, TRIB3, TSPAN13, YTHDF2, ZEB2

Column: NIHMS1554664-supplement-Sup_DataSet_4.xlsx-GO_MDD_FB-Unnamed_65
Genes (94): ADARB1, AMIGO2, ANKLE2, AP1G1, APOA1, ARHGEF2, ARL3, ASIC2, BAAT, BICD1, BUB1B, CALB1, CCL21, CDC16, CDC23, CDK5, CEACAM1, CENPA, CEP76, CHEK2, CHP1, CHRD, CNGA3, CNOT1, CPEB4, DPF2, DRD3, EGFR, EIF4EBP3, EMILIN1, ENDOG, ERBIN, FBP1, FGF7, FRS2, GHSR, GNAS, GPER1, GPSM2, GRIA1, GZMB, HAO1, HAUS1, HCN3, HNRNPU, HOOK1, HSPA2, ITPR2, KIF3B, KLF12, KMT2D, KNG1, LCK, LGMN, MAP3K5, MAP4K2, MED1, MTMR2, MTOR, MYO1D, NCKIPSD, NEK1, NR5A2, ODAD3, OSR1, PML, PPIF, PPL, PRKAA1, PXN, PYCARD, RAP2A, RCAN2, RTN4RL2, SEC13, SFRP1, SLC16A6, SMAD3, SMARCA4, SPRR2E, SREBF2, SRSF4, STAU1, TANC1, TCAF2, TLR4, TOMM7, TRIM21, UBA2, WNK2, WWP1, XIRP1, YARS2, YWHAE

Column: NIHMS1554664-supplement-Sup_DataSet_4.xlsx-GO_MDD_FB-Unnamed_66
Genes (93): ACHE, ACOT8, ACVR1C, AKAP9, APC, BMI1, BRD8, C8orf88, CACNG1, CCDC183, CDH24, CDK15, CEP192, CHD5, CTNNB1, DCC, DCDC2, DNAH2, DNAI4, DYNC1H1, ELOC, ENPP2, EVPLL, FBXO27, FRAT1, GNAI1, GPHRB, GRIN3A, GUCY2D, HELZ2, IMPA2, IRS1, ITGA1, JSRP1, KATNAL1, KCND3, KIF20B, LDLRAP1, LEPROT, LILRA4, LOXL4, MAP2K1, MAP2K6, MBD2, MED20, MEGF8, MEN1, MMP9, NOS1, NPRL2, NTRK2, OVOL2, PCBD1, PDE4B, PELI2, PLCG1, POLR1G, POU4F3, PPP1R3B, PRDM8, PRMT1, PTP4A3, PURA, RAC3, RGS9, RIPK1, RNF7, RTN4, SCN1A, SENP1, SFRP1, SGIP1, SIRT1, SLC17A7, SLC8A3, SLITRK5, SMG7, SNCA, SRMS, STMN1, TBC1D2B, TJP2, TOMM20L, TP53, TRIM32, TUBA3E, TWIST1, UBE2D2, UBE2D3, UGT1A8, VGF, WARS1, WHAMM

Column: NIHMS1554664-supplement-Sup_DataSet_4.xlsx-GO_MDD_FB-Unnamed_67
Genes (92): ACVRL1, AFAP1L2, AKAP13, ARPC1A, ARRB1, ASIC2, BPHL, CCNA2, CCP110, CD40, CDC73, CDH11, CDHR1, CFAP263, CHD1L, CREB1, DNAAF4, DNM2, DUT, EIF2AK4, EIF4G1, EPCAM, ERC2, ERCC3, ESRRB, FCGR1A, FKBP8, GNAI1, GOLGA2, GPX1, GRPEL1, IL1B, INO80, IRAK2, KIF24, KIF5A, KLF5, KPNA5, LAMB1, LDHA, LETM1, LILRB4, LPIN2, MAP10, MED1, MOB4, MRTFB, MTF2, MTTP, MYLK3, NEK2, NR3C1, NRG1, NRG4, OLFM2, ONECUT1, PDILT, PFKFB2, PHACTR4, PHF13, PHF2, PIGS, PIK3R5, PLCG1, PPP1R14B, PRKCG, PRNP, PTRH2, RAB11FIP5, RAB14, RANBP1, RPTN, SDHAF2, SIAH3, SIN3A, SLC2A9, SLC4A10, SLC4A5, SLC9A1, SORBS2, SPPL3, SRSF11, STIM2, STMN2, SV2A, TBC1D16, THRA, TSC1, TTL, UBE2G1, USP8, ZYG11B

Column: NIHMS1554664-supplement-Sup_DataSet_4.xlsx-GO_MDD_FB-Unnamed_68
Genes (92): ACOD1, ARHGEF10, ASH1L, ATP8B3, CALM3, CCN2, CDH13, CENPE, CFAP206, CHAMP1, CPSF3, CRHBP, CYLC2, DLD, DRD2, DUS3L, DYDC1, DYNC2H1, E2F8, EEF1A2, EPB41L2, EPHA4, ERBB2, ESD, FBXL16, FBXO44, FBXW7, FOXP1, FYB2, GPR37L1, GPR84, GRIA2, GRIN2D, HAUS3, HP1BP3, HTT, ICAM1, IFT38, IGHMBP2, IL13, IPO9, IWS1, KLF4, KLHL21, KLHL22, LCE1F, LMOD2, LRP8, LYN, MAGI2, MAP2K2, MAP2K5, MAP3K12, MCHR1, MXI1, MYH7, MYO1G, NFE2L2, P2RX3, PCMT1, PGS1, PIK3CD, PLRG1, PSMD14, PTGIS, RAB11A, RACK1, RAPSN, RER1, RFK, RSPO1, SLC10A4, SLC25A23, SLC27A1, SLC45A3, SLC75A1, SLC9A8, SNCA, SOX4, SOX7, SRR, STAG1, TCAP, TMEM163, TNFRSF11A, TRAPPC2L, TSC2, TUT4, UBXN2A, USP17L2, WNT2, YWHAE

Column: NIHMS1554664-supplement-Sup_DataSet_4.xlsx-GO_MDD_FB-Unnamed_69
Genes (86): ADRB2, ALKBH7, ATP5MC2, BPTF, BTC, CA2, CACNB2, CAMK2D, CAMSAP2, CARD11, CCNE1, CDKN2D, CELSR2, CETP, CPT1A, CRTC1, CXCL10, DDX60, DNAH17, DNAH3, E2F1, EFNB2, EIF2AK4, ELAPOR1, EPB41, FTCD, GABRB2, GLE1, GNG12, GPR37, HAVCR2, HDAC11, HOXA3, HOXD13, HSPH1, IFIH1, IL1B, ITGA1, ITGB7, KIF4B, LATS1, MAP3K20, MAPK3, MBD5, MKRN1, MYC, MYL6, MYO5A, NR4A3, NUSAP1, OPRD1, PACS1, PANX1, PEF1, POLR2H, PPM1D, PPP2R2D, PRDM12, PTPN1, PTRH2, RAB11FIP3, RAB21, RABGEF1, RANGRF, ROM1, RPGRIP1L, SLC10A6, SLC26A6, SPRR2A, TARS2, THBS1, TIMM23B, TK1, TMOD2, TNKS, TNP1, TRAPPC9, TRIM25, TSSK4, TUBB4A, UBE2M, USP3, VAV1, XBP1, XCL1, ZMIZ2

Column: NIHMS1554664-supplement-Sup_DataSet_4.xlsx-GO_MDD_FB-Unnamed_70
Genes (87): AIP, ANKLE2, ANO1, ANXA11, ARHGEF7, ASH2L, ASIC1, BCL2, CACNG2, CAMK2D, CCP110, CD19, CD247, CLIP3, CORO1B, COX5B, CTNND1, CTNND2, CXCL11, DCXR, DDB2, DLGAP3, DNAH11, DNAI3, DPP10, DUSP5, EGLN1, EPHB1, ESRRB, FOLR3, FOXA2, FOXRED2, FSD1, GIPC1, HAUS5, IGFBP5, IL1B, IPO7, KBTBD8, KCNA5, KCTD7, KDM3A, LFNG, LONP2, LPCAT2, LRPPRC, LYPLAL1, MBD3L1, MYO15A, MYO18A, NABP1, NECTIN4, NKX6-1, NTRK3, NUP43, PCDH15, PELI2, PFDN5, PI4KB, PPT1, PPTC7, PTPRC, RAB3IL1, RAN, RIPK2, RNF168, RRAGC, SDK1, SEPTIN12, SLC9B2, SMARCAL1, SMTNL1, SORBS1, SOX2, SPRR2F, SPTBN4, STIM2, TGFA, TGFB2, THRA, TLK2, TRIM28, TRMT10A, UBN1, VPS4B, XCL2, ZBTB48

Column: NIHMS1554664-supplement-Sup_DataSet_4.xlsx-GO_MDD_FB-Unnamed_71
Genes (84): ACTN4, ALDOB, APOC3, ARFGAP3, ATP5F1B, ATP8A2, BCL11A, BEND3, C3, CCR7, CD3E, CDH18, CHD7, CHMP1B, COMT, CRH, CRLS1, CSNK1G2, DCAF13, DHODH, DNAJB1, DSP, ENY2, EXOC4, FARS2, FFAR1, FHL2, GRB2, GRM5, HELLS, HOXA5, HTT, IGSF21, IL10, INPP5F, KCNE3, KCTD17, KIF18A, KLHL3, KRT84, LRPAP1, MAP3K6, MCPH1, MTPN, MXD4, MYO6, NLGN2, PEA15, PI4K2A, PIF1, PINX1, PIP5K1A, PKP1, PLA2G15, PLCE1, PPARGC1A, PPP1R27, PPP1R3G, PROC, PSME3, PTN, PTPRK, RAB11A, RC3H1, SCCPDH, SETD2, SFRP1, SFTPA1, SHH, SHMT1, SKAP1, SLC30A8, SNCA, TAF12, TARS2, TBX15, TRAF3, TRAPPC11, TRIM54, TRPV4, VAPB, YES1, ZNF622, ZWILCH

Column: NIHMS1554664-supplement-Sup_DataSet_4.xlsx-GO_MDD_FB-Unnamed_72
Genes (84): ABHD1, ABTB2, ADCY3, AKAP9, ANKRD17, ARL8A, ARPC5, ATP1A3, BMF, CABP4, CACNG8, CD28, CDK5, CDKAL1, CENPL, CEP152, CETN3, CHRNB1, CNN3, CSNK1G2, DCSTAMP, DCTN2, DGKQ, DHX38, DSP, DYNC1H1, EIF2S1, EXT1, FA2H, FGF2, GIPC1, GPSM2, HNRNPA2B1, HOXA1, HOXA6, IMPDH2, INPP5F, KIF11, KIF26B, KLF4, LEO1, LIME1, LMO7, LRRFIP1, MET, MPP4, MRPL18, MYRIP, NEK7, NLGN1, NR1D1, NR2C1, P2RX6, P2RY6, PARK7, PAWR, PITPNM1, PITPNM2, PPARG, PPP1R2, PPP2R2A, PRKACB, RBX1, RGS10, RRAS, SCNN1A, SDK1, SERPINC1, SOX4, ST18, STOM, SUZ12, SYT4, TGFB2, TLR6, TMEM109, TMEM184A, TNFRSF8, TRIM28, UBE2D2, USP3, VPS16, WASL, ZFYVE9

Column: NIHMS1554664-supplement-Sup_DataSet_4.xlsx-GO_MDD_FB-Unnamed_73
Genes (82): ABHD10, ACTG1, AHNAK, ANKRD1, AP1G1, APOE, APPL1, ARL3, ARPC2, ATIC, BCL10, BCL11A, BTRC, CCL24, CDC42BPA, CDHR1, CDK12, CKAP5, CTNNB1, CTNND2, DAB2IP, DCTPP1, DDIT3, DDX39A, DENND1B, DENND5B, DRD2, EGF, EGR2, EPHB2, ERBB4, EVX1, FBXL5, FBXO4, GHRHR, GJB2, H2AC25, HMOX1, IMPA1, INCENP, ITGB5, JAK2, KCNA5, KCNJ2, KIF15, KLF1, LRP1, LZTS2, MCC, MED1, MERTK, MLYCD, MRTFB, MYO5A, NCAPH, NOG, NR4A1, NR5A2, OPRM1, OSBPL8, PAWR, PCNA, PDGFRA, PHACTR4, PIAS3, PIK3R1, PLAA, PML, PRKAA1, PSMC6, PTPN6, RHOJ, RP1, RPP30, SLCO1B3, SNRNP200, STIL, TFDP2, TRIM35, WHRN, YES1, ZNF304

Column: NIHMS1554664-supplement-Sup_DataSet_4.xlsx-GO_MDD_FB-Unnamed_74
Genes (82): ACSBG1, ADGRL3, APOH, ARIH1, ASB2, BRD4, CAMK2D, CD19, CDKN1A, CENPE, CHGA, CHUK, CNIH3, COBL, DDX39A, DDX46, DNALI1, DTNA, EGFR, ELFN1, ERN2, ESAM, FGF8, FSCN2, GDF3, GNAQ, GRIA2, HNRNPU, KCNIP3, KCNJ12, KCNK6, KDR, KIF25, MAPK8IP3, MEN1, MYH6, MYO3A, NLGN2, NPTX2, NR1D1, OPRM1, PADI2, PIM1, PLA1A, POLR2G, PPARG, PPCDC, PPP1R26, PRKN, PRRT2, PTEN, PTPN11, RAB38, RARG, RIMS2, RIPK2, RNF144B, RPA1, RPS5, SCN2B, SERINC1, SFN, SLC25A12, SLC5A5, SPAG1, SPP1, SPTA1, SRSF6, SYNE1, TAOK3, TMED3, TNRC18, TRAPPC12, TRPM4, TRPT1, UBC, UBE2G1, VASP, WASL, ZFYVE28, ZNF45, ZRANB3

Column: NIHMS1554664-supplement-Sup_DataSet_4.xlsx-GO_MDD_FB-Unnamed_75
Genes (82): ABL1, ACTR3C, ADM2, ALDH1A3, ANK3, ANO1, ANPEP, AQP2, ARRB1, ATF2, BECN1, BUB1B, CBFA2T3, CCNB1, CHMP4C, CHRNB1, CLIC5, CTC1, CUL5, DAGLA, DDB2, DECR1, DENND4A, DGKZ, DNAH10, EIF2S1, EML2, EPB42, EPHA7, ESPN, F2, FAT1, FBXO11, FBXW2, GAS2L3, GTF2H2, HSPD1, ID4, IQSEC3, IRF1, KCNJ13, KIF6, KIRREL3, LATS1, LCK, LYPD1, MBD3L3, MED20, MEOX2, MIXL1, MLLT3, MMP24, MRTFA, NAPEPLD, NCEH1, NME7, NR4A3, PDE6H, PDIA2, PGAM5, PIK3R2, PITPNM3, POGZ, PPEF2, PRKCA, PRM2, PSMC1, PTPRZ1, QTRT2, RAN, SCN4B, SFRP1, SHPRH, SLC16A10, SLC8A3, SMC3, SRPK2, SRSF6, STX1B, TNKS, TUBB4A, XPO5

Column: NIHMS1554664-supplement-Sup_DataSet_4.xlsx-GO_MDD_FB-Unnamed_76
Genes (80): ACTN4, ACVR1B, ANAPC16, ANO3, ARHGEF18, ATG14, ATP5PB, AURKB, AUTS2, BARD1, CDC73, CDKN1A, CEP250, CHRNA2, DAG1, DCAF4, DNM1, DRD3, DUSP6, ECH1, ESR1, ESRRB, F2R, FZD5, GABRB2, GINS4, GLI3, GOLGA2, GRINA, H3C13, HSP90B1, IL1B, IRS2, KCNC4, KDM6B, KIF27, KTN1, LIMK1, LMO7, MAP2K5, MAP3K7, MAPK1, MPC2, MPZL2, MYO1C, MYO6, NAA60, NEUROD2, NPAS4, NR0B2, NR1H2, NUP153, ODAD1, P2RX4, P4HB, PABPN1, PAK4, PDE4D, PIK3CG, PIP4K2A, PLA2G7, POLR2L, PSMA6, PURB, RAB10, RECQL5, RIN1, RPP38, RXRA, SEMA4C, SLC22A2, SOX10, SQSTM1, STYX, TBCD, TLK2, TUBA1A, WDR19, XPO5, ZFP36L1

Column: NIHMS1554664-supplement-Sup_DataSet_4.xlsx-GO_MDD_FB-Unnamed_77
Genes (80): AKT2, ANXA1, APBA1, ARHGAP1, ATP6V0A4, CA4, CALM1, CAMK2G, CDC50A, CDH22, CNP, CPNE3, CRBN, DHX37, DIAPH1, DKKL1, DTX3L, EGFR, FAM135B, FGF3, G3BP2, GINS4, GLUL, GPAM, GPD1L, H2AC20, HERC5, HIC1, HIP1, HIRA, HNRNPA2B1, HOMER1, HPCA, HTR1B, INPP1, JUND, KCNQ4, KIF4B, KLHL30, LAMB2, LAMB3, LCK, LHX2, LRRK2, MED1, MYLK2, NCAPG, NDEL1, NTRK3, NUP153, NUP85, PACS2, PAICS, PCNA, PDGFB, PER2, PEX14, PKD1L1, POLR2A, PPP2R1A, RAB3B, RAB8A, RAMP2, RCC1, RHOU, RNF144B, RPS6KA4, RUNX2, RYR1, SH3GL1, SIRT1, SOCS2, SRC, TEC, TGFBR1, TRPC4AP, TSEN2, TUBA1C, UCK2, XRCC3

Column: NIHMS1554664-supplement-Sup_DataSet_4.xlsx-GO_MDD_FB-Unnamed_78
Genes (80): ADCY10, ADD3, AKAP9, ARC, BARD1, BECN1, BFSP2, BNIP3, CDC42EP1, CDH23, CDH5, CDK4, CENPK, CEP97, CHGA, CHRNA6, CIB2, CNIH3, CTTN, DCAF10, DDX4, DENND2C, DGKE, ETFB, EZH2, FGF12, GABPA, GBP2, GDPD1, GIPC1, GMPR, GPNMB, GTF3C4, H2AC21, HELZ2, IFT56, ITGB1, KANK1, KIF2C, KIF7, MAP3K5, MBD2, MDK, MFN2, MYL9, MYO5A, NAPEPLD, NUP85, PELI2, PHACTR4, PIK3R4, PKD2, PLA2G3, PPARG, RAC2, RB1, RNF125, SEPTIN2, SETD2, SLC4A9, SLC8A1, SNAP25, SOD1, SPTBN2, SYMPK, TAL1, TAOK2, TBL1XR1, TGFBR1, TLE5, TMED10, TMEM184A, TRIOBP, TRMT44, TRPV1, UFM1, USP47, UTRN, YIF1B, ZNF304

Column: NIHMS1554664-supplement-Sup_DataSet_4.xlsx-GO_MDD_FB-Unnamed_79
Genes (80): ABCC5, ANGPTL3, APLNR, ARFGEF2, ATG14, ATG7, B4GALT1, BLK, BMAL1, BOK, CAV3, CD247, CHEK2, CLOCK, CNIH2, CNTN4, CTR9, DNAJB1, DYNLL2, GNAI1, GNAQ, HECW2, HJURP, HMGA2, IL1B, KBTBD2, KLHL24, KRT19, LDLR, LHX3, LMAN2, MAP1A, MAP3K6, MARCHF8, MDM2, MORF4L1, MTCL1, MYO1C, N4BP1, NEURL1, NLRC5, NPAS4, NR2C1, NRXN1, PAFAH2, PCDH15, PCID2, PDCD5, PI4K2A, PITX3, PKLR, PLA2G4C, POLR1B, PPM1B, PPME1, PRKD1, PRUNE1, RAB38, RAPGEF1, SBF1, SCN3A, SHANK2, SIX4, SLC25A2, SLC8A3, SMARCA5, SMCR8, SNTA1, SRC, TAF5, TESK1, THBS1, TIMELESS, TRIM28, TRPM6, UBE2Q2, UCN, VLDLR, WDR4, ZC3H12A

Column: NIHMS1554664-supplement-Sup_DataSet_4.xlsx-GO_MDD_FB-Unnamed_80
Genes (79): ABHD3, ALS2CL, AMIGO3, APOE, ARL8A, ARRB2, ASPSCR1, AXIN1, B9D1, BMPR1A, CAMP, CCDC62, CD2AP, CDH8, CHD1, CHI3L1, CHKB, CLIC4, CNOT12, CPEB3, CRY2, CSF3, DHRS7C, DICER1, EIF2AK4, FAT2, FKBP1B, FRAT2, GCDH, GLS, GNL3, GPNMB, GTF2F1, H2AX, HIF1A, HILPDA, HPS6, IDH1, KCNIP3, KIFC2, KNCN, KRT15, LATS2, LGALS13, MCTP1, MSTN, MTNR1B, NELFA, NEURL2, NPEPPS, NR1D1, NTRK2, NUP214, OXT, PARS2, PAX9, PBX1, PDGFA, PELI2, PHF21A, PIK3AP1, PIWIL1, PLRG1, PPP2R2A, PROK1, PSAP, RAB35, RAN, RIPK1, RYR3, SLC25A51, SLC26A1, SLC5A10, SLC8A1, SNCA, SOX11, SYMPK, TIAM1, TTBK2

Column: NIHMS1554664-supplement-Sup_DataSet_4.xlsx-GO_MDD_FB-Unnamed_81
Genes (79): ANAPC11, AURKB, B4GALNT1, BBC3, BDNF, BFAR, BTG1, CAMSAP1, CBX4, CD226, CLOCK, COL5A2, CSNK1G3, DDX54, DENND5A, DHRS3, DKK1, DRD1, ELFN1, ENC1, FGF18, FGF8, GABRB2, GPX3, GRIK4, HDAC2, KCNIP2, KCNJ10, KCNJ13, KIF5C, KLF4, KRT9, KTN1, MAGI2, MAP3K21, MED1, MOV10, MPRIP, MRS2, MTA2, MTHFD1, MYH15, NEURL1, NIPBL, NOX4, NR0B2, PCID2, PDGFB, PFN1, PLA2G2F, PON3, PPA2, PRKCG, PRKG2, PUS10, RAB11FIP4, RACK1, RNF8, SCD5, SCN5A, SESN2, SIK1, SLC17A8, SLC24A2, SLC25A12, SLC30A8, SLC6A1, SNX20, SOX9, TCEA1, TGFB1I1, TLR9, TMED10, TNNC2, TPM2, TST, YWHAE, ZMYND8, ZNRF3

Column: NIHMS1554664-supplement-Sup_DataSet_4.xlsx-GO_MDD_FB-Unnamed_82
Genes (76): AP3M1, APLNR, ARK2C, ARRB2, BTRC, CANX, CDH12, CEP85, CES5A, COMMD1, DNAJB1, FBXL12, FBXL15, FBXL20, FEM1A, FLOT2, GABARAP, GPX1, GRIA2, GSK3A, GSX2, GTF2F2, HABP4, HELB, HNF1A, HSBP1, IFT122, IFT20, INCENP, KALRN, KIF20A, KRT20, LRRC55, LRRTM2, MAP3K12, MMP9, MTG2, MTMR3, MYOM1, NEK7, NLRP12, NR4A1, NRXN1, NUMB, NUP214, OR56A1, OS9, OTUB1, PHF2, PIM3, PON2, RANGRF, RASA3, RCSD1, RECQL5, RNF220, RPS27A, SCP2, SEPTIN1, SLC25A35, SLC38A10, SMG1, SNCA, SUMO1, TAOK2, TDG, TDRD9, TFAP2A, THRA, TMEM14B, TRAPPC12, TRIP6, TYW5, UBR5, UBXN6, XPO7

Column: NIHMS1554664-supplement-Sup_DataSet_4.xlsx-GO_MDD_FB-Unnamed_83
Genes (73): ACOT11, ADD1, ADGRB1, ADORA2A, AVP, C1QTNF2, CCNG1, CEP43, CHMP2A, CHRNB2, CNTN2, DDX19B, DTL, ETS1, FBXL16, FMN1, FRMD5, GLUL, GRIK5, H4C16, HMGA2, HNRNPD, HP1BP3, IFT52, IGF1R, INS, JHY, KCNJ5, KCTD13, KDELR2, KIF5B, LDHA, MAGI2, MYL12A, NIPSNAP2, NKX3-1, NR1D1, NR3C2, NRG1, NTRK2, OBSCN, OR2A4, OR5T1, PARK7, PCDH1, PDCL2, PDE4B, PEX14, PIK3C2B, PNPLA5, PPARG, PPP1R9B, PTGIS, PTGR1, RAB37, RAB4A, RDX, RFTN1, RHO, RPTOR, SCNN1D, SETD5, SLAIN2, SLC25A23, SLC35D1, SUFU, SUPT5H, SYBU, TBC1D9B, TRDN, TSSK4, XPO7, ZNRF4

Column: NIHMS1554664-supplement-Sup_DataSet_4.xlsx-GO_MDD_FB-Unnamed_84
Genes (73): ABHD6, ADM, ALKBH7, ANXA1, ARGLU1, ASAP3, BLK, BUB1B, CIB1, CLIP1, CNOT6L, COL1A1, CRYAB, CTR9, DKK1, DNAH12, DRD2, DYSF, EHD1, EML3, FBXW8, FEN1, FOXN4, GABRA2, GOLGB1, HNF4A, HTR2A, IL6, IST1, KCNC4, KIT, KMO, MARCHF1, MARCHF4, MIER1, MTERF1, MYLK2, MYO5A, NOD2, NPTN, NR3C1, NTRK3, OLIG1, P2RX2, PEA15, PIF1, PIK3C2B, PINX1, PNPLA3, PPY, PTK2B, PTN, RAB31, RAB8A, RAD9B, RAN, RECQL4, RPP14, SCGB2A1, SLC9C2, SLITRK6, SMARCA4, SV2B, SYNE1, TAOK2, THOC6, TLN2, TPCN1, TRPM2, TYRP1, USP42, VGF, XCL1

Column: NIHMS1554664-supplement-Sup_DataSet_4.xlsx-GO_MDD_FB-Unnamed_85
Genes (72): ABHD4, AKT1, ALDOA, ATP1A1, BRAF, BUB1, CATSPER4, CCN3, CEP126, CHMP1A, CHRNA2, CLSTN2, CNOT1, CTNND1, DENND4B, DGKI, DNAJB1, DRD1, EFNB3, EIF4A1, ELOA2, EXOC7, FER, FEZ1, FRMD3, GABRB1, GATA4, GNAI2, GRID2, GRIK4, GSDME, H2AJ, HDAC2, HSPA8, KCNQ4, KLC2, LDLRAD4, LPIN3, MDM2, METTL2B, MYL9, NCOA2, NFKBIE, NUDT7, NUP210, OTUB1, P2RX4, PDPK1, PHYH, PLA2G2D, PLB1, POSTN, POT1, PPP1R13L, PRKAR1A, PSMA1, PSMA2, RB1, RGMB, RHOT1, RNF145, RPL6, SCN10A, SEPTIN2, STK4, SYN3, TLN1, TRIM28, UBA3, UBC, UBE2C, WNT3

Column: NIHMS1554664-supplement-Sup_DataSet_4.xlsx-GO_MDD_FB-Unnamed_86
Genes (71): ABCD3, ACSL1, ALDOA, AP2A1, ARRB1, BTG1, CADM3, CASP3, CASQ1, CCL21, CDKN2A, CUL4A, DBNL, DCTN2, DMPK, DOC2A, DRD5, EPHB2, ERLIN1, FBXO39, FLNB, FSHR, GRIA4, GRM1, HAT1, HFM1, HOXA5, HOXB6, IFT20, IL10, KCNJ8, KLHDC8B, KLHL3, KLHL8, KRT2, LAMTOR3, LARS1, LDB1, LIPH, MED1, NEDD8, NF1, NR1H2, NRG2, NSG2, PIGH, POU4F1, PRKAA1, PRPSAP2, RAN, RGS4, ROBO2, ROPN1B, RPLP0, RUSC2, RYR1, SALL4, SEC61B, SIK1, SLMAP, SNTA1, SQSTM1, SUPT4H1, TBC1D30, TNIP2, TRDN, TRMT61A, TRPV4, USP3, YIF1A, YWHAH

Column: NIHMS1554664-supplement-Sup_DataSet_4.xlsx-GO_MDD_FB-Unnamed_87
Genes (71): ABI1, ACBD5, APOA1, APOE, ARIH2, ARPC3, AURKB, BMP7, BTBD18, CASP2, CD8B, CDH8, CDK5, CHML, CNIH2, CPAP, CST11, CTR9, DAB2IP, DAGLB, DCLRE1C, EIF2S1, EIF5A, ERLIN1, FAM161A, FAT3, FGF17, FOXK2, GATA6, GHRL, GPHRA, GRM1, HES5, HVCN1, KAT2A, KLF4, LRP4, MARCHF1, MARS1, MIS18BP1, NEK4, NFKB1, NLRP12, NMU, NR0B2, OXT, PCLO, PDK1, PHF21A, PKLR, PML, PSRC1, PTCH1, PXN, RBP4, RELA, RFX4, RPS6KA4, SHPRH, SLC6A17, SLC9B2, SMARCAD1, SORL1, SRC, TCF7L2, TNNT1, TRAPPC12, TRPV1, TST, TUBB8B, ZFYVE21

Column: NIHMS1554664-supplement-Sup_DataSet_4.xlsx-GO_MDD_FB-Unnamed_88
Genes (68): ABHD12, ABL2, AKAP7, ARFRP1, ATP10B, BARD1, CALM1, CASP7, CDKN1B, COMMD7, CYP1A1, CYP2C18, DAGLA, DBX1, DCP2, DDA1, DNAH2, DRD3, ERCC3, FBXO10, FBXW4, FGFBP1, FGFR4, GINS2, GTF2H5, HADH, HAMP, HCN1, HNRNPU, HSPD1, HTT, IL1A, ITGAV, ITPR2, KLHL11, LIPC, LPAR1, MAGI2, NIBAN2, NRG1, NT5C3B, NXT1, PANK1, PCARE, PELI3, PITX3, PLA2R1, POP5, PPARG, PPP1CC, PRKAA2, RAB1B, RAC2, RAPGEF2, RET, RNF145, ROCK2, RSPH4A, SLC38A2, SLC9A1, SPTBN2, TBC1D8, THRA, TNNC2, TP53, TRIM36, WASHC2C, WFS1

Column: NIHMS1554664-supplement-Sup_DataSet_4.xlsx-GO_MDD_FB-Unnamed_89
Genes (70): AK5, ANXA3, APC, ASPG, BUB1B, CAMK2D, CASQ2, CD8A, CDS2, CELF4, CENPA, CHMP1A, CIB3, DAB2IP, DENND1B, DES, DSC2, DYNLT2, FBXL15, FGF19, GRID2, HIPK1, ICAM1, ITGAV, JAKMIP1, KATNA1, KCNC2, KCNJ2, KIT, KLF3, KLHDC7A, LRSAM1, MAK, MARCHF3, MED10, MIB1, MRPL58, MTOR, MTX2, MYO5A, NEURL1, NR1D1, P2RX2, P2RX3, P2RX4, PCDH7, POU4F2, PPARGC1A, PPP3CA, PTPN2, RAD54L2, RASSF9, RMND5B, RRH, S100A10, SCN1B, SLC13A4, SLC16A7, SRRM1, TADA2B, TFAP2A, THBS1, TP53, TRAF6, TRPM8, TULP4, WASF1, XPO4, ZBTB16, ZNF750

Column: NIHMS1554664-supplement-Sup_DataSet_4.xlsx-GO_MDD_FB-Unnamed_90
Genes (69): ABCC11, ACSS1, ACTR3, ADGRB3, APPL1, BPNT1, BRD4, CALR, CCDC66, CEBPG, CILK1, CIRSR, CKAP2, CPT1A, CTNND1, CYP1B1, DNAH14, EGFR, ERO1A, FGF9, G3BP2, GABRB3, GSK3A, HNRNPA1, HOMER1, HTR2A, IRF3, ITGA6, KCNS1, KCTD2, KLHL3, LCMT2, MRPL58, MTHFR, MYF6, NEIL2, NOS3, NOTCH2, NRXN2, OLIG2, P2RX3, P2RX4, PDX1, PIGU, PKD2, PPIF, PTPRN2, RAB20, REP15, ROBO1, RPTOR, SCAMP5, SIK1, SNRK, SPTBN1, SRRM1, STAC, SUFU, TAOK1, TCAF1, TLN1, TNKS, TOMM40, TOP2A, TUBB6, UBC, UBE2M, WNT7B, WRN

Column: NIHMS1554664-supplement-Sup_DataSet_4.xlsx-GO_MDD_FB-Unnamed_91
Genes (68): AEBP2, AK9, AKT1, APOA4, ATG4D, ATP5IF1, ATR, BORA, C6orf89, CACNG8, CAMK1, CAMKV, CBLN1, CCL13, CCNH, CCSAP, CHD1L, CHMP3, CPT1A, CREB3L1, CRYBA1, CUL2, DBNL, DUS1L, EIF2B5, EPHA1, FABP3, FBXO4, FGF2, FKBP1B, FZD9, KBTBD3, KCNK15, KIF24, LPIN2, LRP8, LTV1, LYN, MAP3K6, MCFD2, MCM7, MDM2, METTL21C, MYF5, NPFF, OTULIN, PAFAH1B2, PIK3CG, PLN, PTPRN2, RAB23, RERE, RYR2, SHC1, SHPRH, SMAGP, SMARCA4, SMPD1, SORBS1, SPTBN1, SUPT20H, SYT3, TCIRG1, TMEM9B, TRAT1, TUBAL3, USH1G, WNK2

Column: NIHMS1554664-supplement-Sup_DataSet_4.xlsx-GO_MDD_FB-Unnamed_92
Genes (68): ABI1, AGT, ANXA3, AP1G2, APOC3, ARK2N, ASB10, BIRC6, CACNA1A, CALM1, CARM1, CD3G, CDH2, CEP72, CHAMP1, DLX1, DMPK, DSP, ESR2, FBXL7, FITM1, FLT1, FMN2, FOXH1, GIPC1, GLI1, GNG3, H3-3B, HARS1, HIP1R, HNF1A, HTR2A, HTR3A, ICOS, IGF2BP3, IST1, KCNIP2, KCNK17, KIF5A, LRRC41, LTV1, MAPT, MDK, MTPN, MYO5A, NAV2, NTRK2, PLA2G4F, PLAC8, PLCB1, PLEKHF2, PRKACB, PRMT2, PSMD3, RAB13, RAB1A, RAC1, RP1L1, RYR2, SLC26A2, SLC38A8, STK17A, SYNM, TACR1, TIMELESS, UBE2C, YWHAE, YWHAH

Column: NIHMS1554664-supplement-Sup_DataSet_4.xlsx-GO_MDD_FB-Unnamed_93
Genes (68): ACVRL1, ADCY10, ADCY8, ADM, ALDH1A2, ARHGEF15, ATIC, BBS4, BTBD9, CALCA, CALM1, CAMK2D, CAMK2G, CAV1, CCDC47, CDK4, CDK5, CDK5RAP2, CLN8, CRHR1, CTDSP1, DDX19A, DSCAM, DVL3, ERCC4, FBXO10, FBXO44, FGF9, GLUL, IGHMBP2, JAK2, KIF5A, MAP2K6, MAPK11, MAPK3, MDM2, NCOA2, NLGN1, NME5, NUP42, OPRM1, PARD3B, PEA15, PFKL, PLAC8, PLEK, PRC1, PTGES3, PTH1R, RFX4, RUFY1, SEPTIN9, SHTN1, SLC36A1, SLC3A2, SORCS3, SRR, STARD3, TNNT1, TONSL, TRIM36, TRPV5, TSEN34, TTC7B, TUBA8, USP8, VAMP2, VDAC1

Column: NIHMS1554664-supplement-Sup_DataSet_4.xlsx-GO_MDD_FB-Unnamed_94
Genes (67): ABL2, ACTG1, ADK, ALMS1, ANAPC1, ARL6, ASIC1, ATP1A3, CELA1, CHD3, CLSTN1, CLVS1, CNOT12, CTDSPL, DDB2, DGKH, DRD1, DYNC2H1, EGFR, ELFN1, FADD, FASTK, FBXW7, FOXA1, FRS2, GPLD1, HIKESHI, HYAL3, IDH1, ITGA5, KCNJ5, KLHDC8B, LRRC14, LRSAM1, LTA4H, MAPKAPK2, MBD5, MDFI, MMP15, MX1, MYL10, NASP, NLGN2, NPTN, NRP1, NUDT15, NUMA1, NUP42, PHF13, PLA2G12A, PML, POLR1E, PPP3CA, PRKAA1, RMI2, RYR3, SIRT3, SLC20A2, SRSF1, SS18, SSRP1, TMED9, TMEM175, TRMT61B, UBE2D3, VAMP2, ZNF385A

Column: NIHMS1554664-supplement-Sup_DataSet_4.xlsx-GO_MDD_FB-Unnamed_95
Genes (65): ACAD10, ACSL3, ATM, ATP6V0D2, ATP8B2, CARM1, CCIN, CCNB1, CDC20, CHD7, CHRM1, CIB2, CTC1, CUX2, DNAH17, DPYSL5, ESR2, EZH2, FOXH1, FTO, GDPD3, GHR, GRIN2D, GSTM2, HERC4, HKDC1, IL1RAP, KCNC1, KCNJ8, KRT6B, LRP8, LRRC24, MISP, MTA2, NDRG4, NPHP3, NPY2R, OLA1, P4HB, PARK7, PCDHB1, PCSK9, PDPK1, PIP4K2C, PIRT, PLA2G1B, PLK2, PRKACG, QARS1, RACK1, RAPGEF2, SAFB2, SHANK2, SRF, SRSF1, STT3A, SYCE2, TGFA, TRIM54, TRIP12, TRPM2, VPS33B, WDR33, WFS1, YWHAQ

Column: NIHMS1554664-supplement-Sup_DataSet_4.xlsx-GO_MDD_FB-Unnamed_96
Genes (65): ACOT12, ACTN4, ADRB2, AGTPBP1, AURKB, AXIN1, CACNG8, CAPN10, CAPZA1, CDH8, CEP70, CHD2, CHP1, CHRNA10, EGFR, ERN2, FBXL18, FBXW7, GABRG2, GFI1, GSN, HMGA2, HPCA, IL23R, INAVA, KCNB1, KIF11, KIF19, KIF26B, KLHL32, KLHL35, KRT5, LITAF, LYN, MAG, MAPK1, MICAL3, MYL7, MYOCD, NCBP1, OPRM1, PANK4, PDE6G, PDPK1, PIP5KL1, PKLR, POP7, PPARGC1A, PRKAB1, PTPRM, RERE, SIN3A, SLC35B3, SRC, STMN1, TAF4B, TAL1, TAOK2, TBX18, TIMM17A, TLR4, USP8, VAC14, WDR33, WNK2

Column: NIHMS1554664-supplement-Sup_DataSet_4.xlsx-GO_MDD_FB-Unnamed_97
Genes (64): ACTA2, ADTRP, AIM2, ARHGEF2, BIRC2, CAMK2G, CDC42BPA, CES4A, CHMP4A, CKAP4, CLASP2, CNIH3, CTSC, DNAH1, DSG4, DYNC1H1, FBH1, FER, FGF1, FOXO1, FXYD1, GABRB1, GATA6, GJD2, GRK1, HAMP, HMGB1, KATNB1, KCNA5, KLHL1, KLHL17, KRT16, LATS1, MELK, MEPCE, MMP7, MPC2, NEK2, PBRM1, PELI1, PEX14, PINK1, PLA2G15, PNPT1, POU4F1, PRKD1, PRLR, PROK2, PTAFR, RAMP3, RNF20, SCN9A, SH3BP1, SLC10A2, SOBP, TDRD12, TIMM10, TMEM150A, TMOD3, TP53, TRMT10C, TSC2, TXN, XCL1

Column: NIHMS1554664-supplement-Sup_DataSet_4.xlsx-GO_MDD_FB-Unnamed_98
Genes (63): ABCB10, ABCC4, ANAPC7, ANXA1, ATP6V0E1, BAG3, BCL10, CACNG6, CADM2, CALM3, CASP1, CCDC88A, CD55, CDKN2B, CDX1, CDYL, CES2, CLTC, DDX23, DIS3L2, DRD2, DRD5, DUSP7, ECM1, ENSA, FBXO32, FOXF1, GART, GLRX3, IMPACT, IRS1, KIF15, KRT14, LMF1, LMO7, LRPPRC, NCBP1, NR1H2, NR2E1, NTRK1, PACSIN2, PAX5, PPARD, PUS1, RGS4, RGS9BP, RXRG, S100A8, SCN1B, SLC23A1, SNCA, SPIDR, STAG1, STK32C, TGFBR2, TOPORS, TWIST1, UBE3B, UBE4A, USO1, ZBTB16, ZC3H12A, ZNF675

Column: NIHMS1554664-supplement-Sup_DataSet_4.xlsx-GO_MDD_FB-Unnamed_99
Genes (63): ACTL7A, ALMS1, AMFR, ANK2, ANP32B, ARC, ATP10D, ATP5MC1, CBL, CDH13, CDIPT, CDKN2A, CDX2, CERKL, CHUK, CNTRL, COX5B, CPEB4, CREG1, DALRD3, DAPK3, DHX36, DHX9, DNAH10, DSCAML1, EPHB1, FBXO4, FIG4, GSK3A, HEYL, HNRNPU, HVCN1, HYOU1, IL1B, IL6, KIF5B, KLHL14, LIPM, MAP9, MAPK14, MTCH2, MTMR4, MYO18A, NR1I3, NRG4, PHF2, PPARG, RET, RHOB, RPL3, SALL1, SLC39A5, SNCA, SQSTM1, SSB, STMN1, STXBP5L, TACR3, TBCD, THY1, TRAT1, TRPM4, WNT5A

Column: NIHMS1554664-supplement-Sup_DataSet_4.xlsx-GO_MDD_FB-Unnamed_100
Genes (62): ADPGK, AGRN, AGTR1, ALDH5A1, ARHGEF17, ARK2N, BPNT2, BRIP1, CAMK2D, CDC42EP2, CREB3L1, CTDSPL2, DCAF12, DCAF6, ENOPH1, EPHA5, EPHB1, EPM2A, FRS2, GABRB2, HAND2, HAUS3, HES1, INPP5F, KAT2B, KCNJ2, KCTD10, KIF6, LPL, MAP4K2, MCM7, MIER1, MYO5A, NACC2, NECTIN3, NEK6, NETO2, NMT1, NSUN3, NUP54, P2RX1, PIK3CD, PIK3CG, PKDREJ, PLK4, PLXNB1, PRKCE, PROX1, PSMB7, RAN, RO60, RORC, RPGRIP1L, RUVBL1, SAXO1, SERPINA1, SH3GL1, SHANK2, SLC25A23, TP53, UBE2J2, ZFYVE21

Column: NIHMS1554664-supplement-Sup_DataSet_4.xlsx-GO_MDD_FB-Unnamed_101
Genes (62): ACVR2B, ADAM10, ANK2, ANKRD17, ANO1, APOA1, ARHGDIA, AUTS2, BAG4, BARD1, BTC, C6orf89, CDH4, CNOT12, COMMD1, CRH, DDX10, EFHD2, F5, FBXL13, FCGR1A, FZD3, FZD6, G3BP2, GRIK3, GRK2, HDGF, HJV, INPP5B, KIF27, KIF4B, LTBR, MTMR9, MTPN, NEK9, NOD2, NPR2, PEX7, PLA2G5, PLCG1, PLK2, PNLIP, PNN, PRKAR2A, PRUNE1, RNF8, RPP25, RPS6KB1, SLC25A47, SMC2, SMG1, SNCA, SPTAN1, SRF, SSX2IP, STAT6, STXBP5, TAF1A, TENM2, TOPORS, TRIM36, ZYG11A

Column: NIHMS1554664-supplement-Sup_DataSet_4.xlsx-GO_MDD_FB-Unnamed_102
Genes (62): ADCY9, ADORA2A, ANKRD53, ANP32B, ATM, BSN, BTBD18, CAMSAP2, CAMTA2, CCAR2, CDH5, CGN, CNGA1, CNGA4, CTR9, ELK4, EP400, EPB41L5, EPHA1, ESRRB, EYA1, FARSA, FBXO27, FBXO9, GATAD2A, GNAI2, HAUS5, HDGFL3, HMGCR, INPP5B, IP6K1, KCNK17, KIF17, KIT, LHX9, LRRTM2, MAP2K1, MAP4K2, NFKBIE, NPVF, NR1I2, NUP58, PLA2G4C, PLAAT3, PROCR, PSPH, QKI, RABGGTB, RANBP2, RELA, RPTOR, SLC60A2, SLITRK5, SSB, SYBU, TAF3, TICAM2, TUBA3C, UBC, UQCRC2, VDR, WBP2

Column: NIHMS1554664-supplement-Sup_DataSet_4.xlsx-GO_MDD_FB-Unnamed_103
Genes (60): AASDHPPT, ABCA4, ACOT4, ACVR1, ADAM17, AHNAK, AMIGO1, ANKLE1, ATP6V1A, BCL10, BDP1, BMAL1, BPNT2, BTRC, CCN2, CCNF, CD2AP, CER1, CHAF1A, CHRNA6, CHRNA7, CHRNE, CLPB, CMPK1, CSNK1G1, DDX51, DYRK1A, FBXL4, FERMT1, FGF21, GABRG2, GAN, GHR, GLUD1, GPER1, HNRNPA1L2, ING4, LDLR, MAP2K1, MGAT4D, MTDH, NDEL1, NEK2, NR1I2, NUP43, NUP54, NUSAP1, PHLDB2, PLA2G4B, RAB1A, RET, RHOT2, RMND5A, SCN4B, SMC5, SPHK1, STX1A, TRPM1, TSEN54, VPS26B

Column: NIHMS1554664-supplement-Sup_DataSet_4.xlsx-GO_MDD_FB-Unnamed_104
Genes (59): ACOT11, ADAMTS1, ADPRHL1, AIRE, APOE, ARHGAP18, ARRDC3, CD19, CDK5R1, CEP290, CUL9, DHX38, DRD3, FBXO11, FBXO17, FEN1, GABRB3, GCG, GSN, GTF2F2, GTF2H2, HCK, HSPA2, IFT46, IRAK2, ITGB1BP1, KNL1, MAP3K2, MTDH, MYO1A, NCAPH, NFKBID, NOTCH1, NPEPPS, NUP58, OTX1, P2RX4, PER1, PINK1, PLEKHA4, PNPLA2, PRKAA2, PRMT6, PTRHD1, RABGEF1, RANGRF, RAPSN, SFRP1, SIGMAR1, SLC1A1, SLC27A6, SNCA, STK32A, SUDS3, TCF7L2, TIGIT, TM6SF2, UCN2, ZSWIM2

Column: NIHMS1554664-supplement-Sup_DataSet_4.xlsx-GO_MDD_FB-Unnamed_105
Genes (57): ABITRAM, ACE, ADAM12, ADAM8, AFG3L2, AKAP9, BUB1, CACNB2, CACNG2, CADM1, CAT, CDK1, CENPO, CIZ1, CNOT8, COPS4, DHX38, DLX2, DNAJB4, DRD2, EGFR, EHHADH, EIF4A3, FAF2, FBXL18, FBXO41, GLRX3, GRB2, GRIN1, HRH2, JAG1, KCNH3, LORICRIN, MAP1A, MAP2K6, NOTCH2, NTRK2, PDHA2, PGM5, PIK3R2, PINX1, PLK2, PNPLA1, POLR2K, PPRC1, PRCD, PYDC1, SAFB, SLC17A8, SLC27A1, STAT1, STK3, TARS3, VMA12, WDR35, XRCC6, ZEB2

Column: NIHMS1554664-supplement-Sup_DataSet_4.xlsx-GO_MDD_FB-Unnamed_106
Genes (59): ADM, ARHGEF7, ASIC2, BCHE, BUB1, CALM3, CAMK2G, CD28, CD3D, CLOCK, CNOT12, CUL4A, DNA2, DNAH7, DYNLL2, E2F3, FADS1, FBXO40, GLDC, GNAT3, GPI, GPSM2, GRIA4, GSTO1, IER5, IGFBP5, INS, KCNMB4, KRT6A, LIPF, LSM11, MAP3K2, MAPRE2, MCPH1, MED7, MYH1, NPPC, NR6A1, PCCB, PCDH9, PI4K2A, PIK3CG, PKHD1, PNOC, POU4F1, PTRH1, PWWP3A, RAD54B, RNF7, RTEL1, SIDT2, SLC7A10, SLC9A9, TGFB3, TP53, UBB, VAX2, YWHAH, ZNF593

Column: NIHMS1554664-supplement-Sup_DataSet_4.xlsx-GO_MDD_FB-Unnamed_107
Genes (58): ACOT1, ADD3, ADORA2B, ADRA2A, ANKK1, ANXA11, ARPC4, ATP6V1B1, BACH1, BLM, CAV1, CDC25C, CHEK1, CHRM4, CLU, DCAF5, DRD2, DTX3L, EIF4A3, ERBB4, FGF12, FLT1, GPLD1, GRM5, GRXCR1, GUCY1A1, HJV, HMGA2, IGFBP7, KCNC1, KCNK1, KIFC2, MAP3K7, MRNIP, MYH3, NOTCH1, PINK1, PLCB3, PLRG1, POLR2D, PRNP, ROBO2, SAE1, SCAP, SLC39A12, SLC6A6, SLC8A1, SMARCAL1, TADA1, TAOK1, TGFB1, TRAPPC2B, TSEN15, UBE2B, USP4, WLS, WNT7A, YWHAE

Column: NIHMS1554664-supplement-Sup_DataSet_4.xlsx-GO_MDD_FB-Unnamed_108
Genes (57): ACADL, ACSL6, ADORA1, ALDOA, ATP1B2, BAHD1, CA6, CHRND, CNOT11, COMMD1, COPS3, DAP, DDX42, DNAAF4, DYNC2I2, ENC1, FBXW12, FIP1L1, FOXO1, ITGB1, ITPR1, JAK1, JMY, JPH2, KIF5C, KMT2A, KSR2, LRP1B, MAPK3, MEGF8, MET, MORC1, NFE2L2, NKX2-5, NMU, NRBF2, OXTR, PAK1, PCDHB13, PDXK, PLA2G1B, PLA2G6, PSMD14, PTPN11, RAB11FIP1, RAB3B, RANGRF, RGS10, SORBS3, TAL1, TIMM29, TLR4, TUBB3, TYW1, UBE2L6, ZNF593, ZWINT

Column: NIHMS1554664-supplement-Sup_DataSet_4.xlsx-GO_MDD_FB-Unnamed_109
Genes (54): ADRB2, BAG3, BTG2, CACNA1C, CDAN1, CDHR4, CDYL, CIT, CNTRL, COPS9, DDR2, DRD2, EPHA4, ETV2, FN3KRP, FOXP1, FPR1, HECTD2, HELZ, HMGCR, ITPR1, KCNA5, LCK, LDLRAP1, MPC2, MPP7, MTCL1, NHERF1, NPNT, NRP2, OR56A1, PELI3, PGAM2, PLEKHA8, POLR2D, PPARG, PPARGC1A, PRCP, PRKAA2, PRKAG3, PTK2B, PTRHD1, RPS3, SCN2A, SIK3, SLC24A3, SLU7, TAF5, TERF1, TJP1, TRIB1, UBE2Z, USP34, VEGFC

Column: NIHMS1554664-supplement-Sup_DataSet_4.xlsx-GO_MDD_FB-Unnamed_110
Genes (55): ADCY1, ALK, AMFR, ANK3, ATM, ATR, BMP6, CDK5, CHEK1, CHRM2, CMKLR1, CRYAB, CYSLTR2, DDX60, DPP6, EIF4G1, FIP1L1, GIPC1, GRIK4, HNRNPU, HOXB8, HPN, IAPP, IGFBP4, IRS1, IRS2, ITGB1, MARCHF8, METTL6, MOGAT3, NCF1, NDRG1, NFIA, NKAIN3, NLGN1, NOS3, NOTUM, ONECUT2, PCDH18, PDCL3, PHOX2B, PIF1, PRMT2, RARG, RASGRF2, RTEL1, SCN7A, SCP2, SCP2D1, SLC25A4, STXBP3, TBCA, THRB, TP53BP2, YDJC

Column: NIHMS1554664-supplement-Sup_DataSet_4.xlsx-GO_MDD_FB-Unnamed_111
Genes (54): ACTN4, ADRB2, AKAP6, BAG3, BBOF1, BRMS1, BTRC, CHP1, CIT, DDAH1, DIXDC1, DLX5, ERRFI1, ESR2, FEM1A, G6PC2, GPM6A, HASPIN, HAX1, HOXB5, IMPACT, INSR, JAZF1, KNG1, MECR, NKX6-1, NLGN2, NMU, NR3C2, P2RX3, PCYOX1, PDP1, PENK, PIP5K1B, PIP5K1C, PNLIPRP1, PRNP, PRPSAP1, PTPRT, QTRT1, RPS16, SIDT2, SYT4, TANC1, TCF7L2, TNKS, TP53, TP53INP1, TRPC6, TUBA1B, UBE2J2, WNK2, ZNF385A, ZYX
